Paper: PMC11271532
Gene lists read by software from the paper's tables and supplementary files (Rummagene). Names were converted to human gene symbols, whatever the organism studied; row order is not kept.

Column: 41598_2024_67329_MOESM1_ESM.docx-9-Seed_name
Genes (7): APP BRCA1 DMD F8 FBN1 NF1 TNNT2

Column: 41598_2024_67329_MOESM1_ESM.docx-12-Seed_name
Genes (25): ABCD3 ASTE1 ATP1B1 CEP250 DEAF1 DGCR6L FBXO11 FBXO9 FRZB GNAI1 HNRNPA2B1 NFASC NUCLEOLIN PLPP5 PPP2CA PRKAR1A PTAR1 RPL36 RPS10 SCAF4 SCN8A SERINC3 TPPP YWHAE ZFPM1
